Paper: PMC8938904 (part 3 of 4)
Source: Rummagene, which extracts columns of genes from supplementary tables. Genes are given as human symbols even where the study used another organism, and not in the table's order.

Column: NIHMS1772547-supplement-Table_S12.xlsx-stellates-gene
Genes (379): ABHD14A, ABHD17A, ABI3BP, ABRACL, ACE2, ACLY, ADAMTS5, ADAMTS6, ADAMTS7, ADCY3, ADGRF5, ADM, ADRA2C, AK4, AKR1C3, AOC3, APOE, ARC, ARHGAP21, ARHGEF1, ARHGEF7, ARL6IP5, ARL6IP6, ARMH3, ATE1, ATF3, ATF4, ATOSA, ATP2B1, AXL, B4GALT1, B4GALT3, BACE1, BCAT1, BCKDK, BHMT2, BNIP3, BOD1L1, BORCS7, CBR3, CCDC34, CCDC50, CCDC74A, CCDC85B, CCL26, CCL3, CCN1, CCN2, CCPG1, CD24, CD74, CD81, CDC42EP2, CDCA4, CDKN2C, CENATAC, CENPP, CFD, CHCHD10, CHCHD7, CHMP7, CHST7, CITED2, CKS2, CLK1, COL14A1, COL18A1, COL27A1, COL7A1, COLEC11, COMP, CORO1C, CPA2, CPE, CREBRF, CRLF1, CSNK2A2, CSRP2, CST2, CTDSPL, CTRB2, CTSZ, CUZD1, CXCL14, CYB561A3, DCP2, DDIT4, DDX24, DDX41, DHCR24, DHX32, DPEP1, DST, DTNBP1, DUSP1, DUSP6, ECRG4, EDIL3, EDNRB, EFHD1, EGR1, EHD1, ENO1, EPHX1, ERO1A, F2RL2, FABP4, FBXO33, FBXO34, FCHO2, FDFT1, FKBP1A, FLYWCH1, FOS, FOXJ3, FRZB, FXYD5, G0S2, GAB2, GADD45B, GAPDH, GAS1, GCC2, GCLM, GLA, GLIPR1, GMFG, GNAS, GOLGA4, GOLGB1, GPATCH2, GPC4, H2AJ, H4C3, HABP4, HLA-DPB1, HOMER1, HOMER3, HOXB2, HSBP1, HSPB6, HTRA3, IAPP, ID2, IFIT3, IFITM1, IFT25, IFT54, IL11, IL1R1, IL32, IL33, IL6, INO80C, INS, INTS5, IRX2, ISG20, ISYNA1, ITGA11, ITGB3BP, ITGB5, ITGBL1, ITM2B, JAM3, JCAD, JMY, KALRN, KAT8, KIAA0232, KIAA1217, KLHL24, KLHL36, KRT8, LAMA2, LAMC3, LAMP5, LAYN, LCN2, LDHA, LDLR, LIMD2, LIPG, LITAF, LOXL1, LRIF1, LRP3, LRRC75A, LTBP3, LYSMD4, MAP1LC3A, MAP2K1, MAP3K3, MARCHF9, MATN2, MIA3, MIB1, MIF4GD, MLLT6, MMD, MMP1, MMP7, MMP9, MPHOSPH6, MPRIP, MRGPRF, MRPL45, MSH6, MT-ATP6, MT-ATP8, MT-CYB, MT-ND1, MT-ND3, MT-ND5, MT1G, MT1M, MTPAP, MVD, MXD4, MXRA7, MYC, MYO10, MYO1D, MZT1, NAGLU, NCALD, NCOA1, NFIX, NFKBIZ, NGF, NOA1, NRP1, NT5DC2, NUAK1, PBX3, PCDH17, PCLAF, PCSK1, PER3, PEX39, PGF, PGK1, PHF3, PI15, PIEZO2, PIK3IP1, PINK1, PJA2, PLAUR, PLCG2, PLP2, PLTP, PNLIPRP1, PODN, POMGNT1, PPP1R14A, PRSS2, PRSS23, PSMC6, PSMD9, PTGDS, PTGER2, PTGES, PTN, PTP4A1, PTPA, RAB12, RABIF, RALB, RAPGEF1, RB1CC1, RBM14, RBM43, RCAN1, RCC1, RDH14, REG1A, REG1B, REG3A, REG3G, RESF1, RHBDF1, RHOB, RILPL1, RNF180, ROCK2, RPL13A, RPL17, RPL27A, RPL7, RPP21, RPS20, RPS29, RRAS, RRP36, S100A10, S1PR2, SASH1, SEC61G, SERTAD1, SETD2, SFRP1, SFRP2, SFRP4, SFT2D1, SGIP1, SH3BP4, SH3BP5, SHPRH, SKA2, SLC25A28, SLC2A3, SLC39A14, SLC6A6, SLC7A11, SLC7A5, SMAD7, SMAGP, SMIM14, SMOX, SMS, SNAI1, SNAI2, SNAP23, SNRK, SNX29, SNX9, SPINK1, SQLE, SRSF3, SSPN, STK11, STK38L, STMN3, STRADA, TACSTD2, TADA2B, TAPT1, TBC1D15, TCEAL3, TCF7, TFDP1, TFPI2, TGFBRAP1, TGM2, THAP1, TMA16, TMEM192, TMEM45A, TMEM59L, TMOD1, TMSB10, TMSB4X, TNC, TNFAIP8, TP53INP1, TPI1, TPP2, TRA2B, TRIM23, TVP23B, TXNRD1, UACA, UBA6, UBE2H, UBXN7, UGDH, ULK1, VEGFB, WASHC2A, WASHC2C, WDR74, WIPI2, ZBED3, ZFP36, ZFPM2, ZNF292, ZNF704, ZNF91

Column: NIHMS1772547-supplement-Table_S13.xlsx-acinar-gene
Caption: donor groups together (Tables S8–S10) or (2) performing pseudo-bulk analysis for each donor (Tables S11–**S13**)  Table S13: Differential gene list between T1D cells (positive fold change (FC)) Control cells (negative FC) using pseudobulk strategy. Column gene represents NCBI official gene symbol, logFC is log-fold-change, pval is abbreviated p-value (i.e., p-value uncorrected), and FDR is benjamini-hochberg false discovery rate (i.e., p-value corrected)
Genes (732): A1CF, A2M, ABCA1, ABCG1, ABHD17A, ACAT2, ACHE, ACKR4, ACSL4, ADAMTS1, ADH1C, AGFG2, AGMAT, AGT, AKR1C1, AKR1C2, ALDOA, AMIGO1, AMMECR1, AMOTL2, ANG, ANGPTL4, ANKRD44, ANXA1, ANXA10, ANXA4, AP1G2, APCS, APOBEC2, APOC1, APOD, APOL2, APOL6, ARHGAP39, ARHGAP42, ARMCX2, ARPC1B, ARSL, ATF5, ATP6V1D, AVEN, AXIN2, B2M, B3GAT2, BACE1, BACE2, BCKDHA, BCL2L15, BCL3, BCOR, BDKRB2, BEND5, BEND7, BEST1, BEX1, BGN, BHLHE41, BIRC3, BKGD, BLVRB, BOD1L1, BRCA2, BTBD6, BTC, BTG2, C11orf98, C16orf95, C17orf113, C1S, C2CD4B, C2orf76, C4BPA, C4BPB, C4orf33, C6orf52, C7, C9orf152, CABLES1, CACNB3, CAMK2N2, CARHSP1, CASP4, CASTOR2, CATSPERB, CBX4, CCDC120, CCDC17, CCDC71, CCK, CCL2, CCL3, CCSAP, CCT6B, CD68, CD81, CDAN1, CDC42EP2, CDC6, CDC7, CDK2AP1, CDK2AP2, CDK5RAP2, CEACAM6, CEL, CELA2A, CELA2B, CEP192, CEP295, CEP57L1, CFAP221, CFAP263, CFB, CFTR, CHAC2, CHCHD7, CHDH, CHKB, CHM, CHRDL2, CIAO2A, CKS2, CLDN2, CMC4, COCH, COL1A1, COL1A2, COL3A1, COL4A1, COL4A2, COL6A2, COL6A3, COMMD10, CORO1B, COXFA4L2, COXFA4L3, CP, CPA1, CPNE8, CPPED1, CREB3L4, CREBRF, CRP, CRYZ, CSF1, CSNK1G2, CSNK2A2, CSTPP1, CTRC, CTSS, CXCL1, CXCL17, CXCL2, CXCL3, CXCL8, CYB561D2, CYP2E1, CYP3A4, CYP46A1, CYP51A1, DBI, DCLK2, DCN, DDAH2, DDIT3, DDX17, DDX47, DEFB4A, DENND2D, DEPP1, DHCR24, DIRAS1, DNAJB5, DNAJC12, DNAJC17, DPYD, DSP, DSTYK, DUOX1, DUOX2, DUOXA2, DUSP23, DUSP8, DVL1, DYNC1I2, DYNLL1, DYRK1B, EARS2, EBP, ECT2, EFEMP1, EIF3C, EIF4EBP3, EIF5AL1, ELOVL6, EMC2, ENC1, ENO1, EPO, EPSTI1, ERGIC2, ERO1A, ERP27, ETFBKMT, ETV7, EXOSC3, F11, FADS1, FADS2, FAM111A, FAM167A, FAM181B, FAM229A, FAM81B, FBRSL1, FBXO32, FDFT1, FDPS, FGA, FGFBP1, FGG, FGL1, FHL2, FLRT2, FLT3LG, FNIP2, FOXA3, FOXC1, FOXP2, FRAT1, FSTL3, FXYD3, G6PD, GAB2, GALK2, GALM, GALNT6, GAPDH, GAS2, GATD3, GBP2, GCKR, GEM, GEMIN8, GFRA1, GGT1, GHRL, GIN1, GJB1, GLUL, GMPPB, GNA11, GNAS, GOLGB1, GOLM1, GOLPH3L, GPHA2, GPX2, GRHL2, GRK2, GRTP1, GSE1, GSTA1, GSTA2, GTF2H2, H1-4, H2AC19, H2BC12, HAMP, HAPLN3, HAUS7, HEATR5A, HECA, HEYL, HILPDA, HIPK2, HK2, HLA-A, HLA-B, HLA-C, HLA-F, HMGCS1, HNF4G, HNMT, HNRNPA1, HNRNPA1L2, HNRNPA1L3, HOOK2, HPN, HPX, HSD17B7, HSPA1B, HSPA8, HSPG2, HTR3A, ICAM1, ID3, IDH1, IDI1, IFI16, IFI35, IFI44, IFIT1, IFITM2, IFITM3, IFNLR1, IFT172, IGFBP4, IGFBP6, IGFBP7, IGFLR1, IGFN1, IGIP, IGSF9, IL10RB, IL15, IL18BP, IL32, INO80B, INS, INSIG1, INTS7, IQCC, IQCN, IRAK1BP1, IRF7, IRS2, ITGB3BP, ITGB6, ITPRIP, IVNS1ABP, JMY, JUND, KANSL1L, KCNE3, KIF12, KISS1R, KITLG, KLF2, KLF9, KLHL24, KLK1, KRT19, KRT86, LASP1NB, LBP, LDB1, LDHA, LENG1, LENG8, LGALS9, LIF, LIMS4, LMTK2, LPCAT1, LPIN2, LRG1, LRRC61, LSS, LTB, LTBP1, LTF, LUM, LY6E, LY96, LYPD1, LYPLAL1, LYVE1, LYZ, MACC1, MAF, MAML3, MAN1C1, MAOA, MAP1LC3B2, MAP3K10, MAP3K3, MARCHF9, MAT1A, MAT2A, MB21D2, MDK, MED18, MEF2D, METRN, MFGE8, MGP, MID1, MITD1, MKKS, MKNK2, MMAA, MMACHC, MMP2, MMS22L, MNX1, MOAP1, MOB3A, MRPS14, MRPS24, MSC, MSMO1, MT-ATP6, MT-ATP8, MT-CO2, MT-CO3, MT-CYB, MT-ND1, MT1F, MT1H, MTERF2, MTFP1, MTMR11, MTURN, MUC13, MUC3A, MVD, MXD4, MXRA5, MYL9, MYOM1, NAMPT, NDUFAF3, NDUFB1, NDUFB3, NEDD4L, NEU1, NEURL1B, NFKBIA, NKAIN1, NME2, NME7, NNMT, NOC3L, NOL12, NOP2, NOS1AP, NQO1, NR1D1, NR1D2, NR4A2, NR5A2, NRARP, NREP, NTN4, NUAK1, NUAK2, NUP62CL, OAS3, OAZ3, OBSCN, OLFM4, OMA1, OPN3, OVGP1, OXER1, P4HA1, PALD1, PAM16, PANX2, PAPPA, PAPSS2, PARP9, PBLD, PCDHB14, PCDHB2, PCDHB4, PCLAF, PCOLCE, PDLIM3, PDLIM7, PER1, PER3, PFKFB3, PGF, PGK1, PGM1, PHF13, PHF14, PIK3CD, PIK3IP1, PIN4, PKM, PLA2G1B, PLAAT4, PLEKHA3, PLEKHM2, PLEKHM3, PLIN4, PLOD2, PLSCR1, PLVAP, PNLIP, POLR1G, POT1, PPAN, PPARD, PPARGC1B, PPIC, PPIL3, PPIP5K1, PPP1R3C, PRSS22, PRSS3, PSMB8, PSMB9, PSMC6, PSME1, PSME2, PSPH, PTCH2, PTP4A3, PTPRG, PTPRH, PUDP, RAB11FIP1, RAB12, RAB24, RAB3C, RAPGEF1, RAPGEF2, RARRES1, RB1CC1, RBKS, RBM33, RBM4B, RCL1, RFX3, RGS3, RHOU, RNASEH2A, RNASEK, RND1, RNF125, RNF146, RNF213, RNF215, RNF32, RNF38, RPE, RPP21, RRP36, RWDD3, S100A11, SAMD9, SAMHD1, SAP30L, SASH1, SBK1, SCD, SCG5, SCN9A, SDHAF4, SECTM1, SERPINA3, SERPINA4, SERPINF2, SERPING1, SERPINH1, SESN1, SESN2, SFN, SFRP2, SGK2, SGSH, SGSM3, SIDT2, SIM1, SIRT5, SKA2, SKAP1, SKAP2, SLC25A21, SLC35B3, SLC43A2, SLC44A4, SLC6A8, SLK, SLPI, SLX4IP, SMIM22, SMIM29, SMIM31, SMN1, SMN2, SNRK, SNX10, SNX22, SNX30, SNX33, SOAT1, SOCS1, SOCS3, SOD2, SOS2, SPAG9, SPARC, SPARCL1, SPESP1, SPON2, SPP1, SPTLC3, SQLE, ST3GAL2, STAG3, STAP2, STK3, STK38, STX7, SYCN, SYNC, SYNE1, SYNPO, TAC1, TAF1A, TAFA2, TAP1, TAP2, TAPBP, TAPBPL, TAPT1, TAX1BP3, TCEAL2, TCFL5, TCP11L2, TECR, TEF, TET1, TFF3, TGFBRAP1, TGM2, THAP6, THAP8, THNSL2, TIGD5, TIMP1, TIMP2, TIMP3, TJP2, TMA16, TMC5, TMEM107, TMEM126B, TMEM135, TMEM37, TMEM45B, TMEM53, TMSB4X, TMTC2, TNFAIP2, TNFAIP3, TNFSF10, TNFSF14, TP53, TPGS2, TPI1, TPM2, TPPP3, TPST2, TRAPPC10, TRIB2, TRIB3, TRIM21, TRIM47, TRIM5, TRIM69, TRMT1L, TRNP1, TSPAN8, TTC33, TTC39A, TTN, TUBA1B, TUBA1C, TUBB, TUBB4B, TVP23B, TWF2, TXNIP, UBALD2, UBD, UBE2L6, UBE2M, UBE2T, UBE2V1, UBN1, UBXN7, UGDH, ULK1, UNC5B, UNC5CL, UNKL, UPF1, UPP1, USP27X, VPS37D, VPS39, VTN, WASF1, WDR89, WNT2B, WNT3, WNT5A, YPEL2, ZCWPW1, ZDHHC13, ZER1, ZFP36, ZFP36L2, ZMYND15, ZNF189, ZNF217, ZNF304, ZNF345, ZNF396, ZNF416, ZNF423, ZNF444, ZNF485, ZNF503, ZNF555, ZNF570, ZNF585A, ZNF646, ZNF692, ZNF714, ZNF773, ZNF777, ZNF787, ZNF8, ZNF805, ZNF853, ZRANB1

Column: NIHMS1772547-supplement-Table_S13.xlsx-alpha-gene
Genes (394): ABCC9, ABL1, ADCYAP1, AGT, ALG12, AMN, ANGPTL4, ANKHD1, ANXA4, ANXA6, AP4S1, APOBEC3F, APOL2, ARG2, ARHGEF1, ARL8A, ARMH3, ASB15, ASB9, ASCL2, ASXL2, ATF5, ATF6B, ATG14, ATMIN, BAG1, BASP1, BCL3, BEND5, BET1, BHLHE41, BIRC3, BLTP3A, BOD1L1, C11orf98, C1orf56, C3, C3orf52, CAMK2N2, CAMKK1, CAMSAP3, CASP4, CBR4, CCDC13, CCDC8, CCDC85C, CCL2, CD74, CD81, CDH2, CDK5R1, CDO1, CDV3, CEP57L1, CETN3, CFAP144, CFAP95, CHD2, CHST12, CIART, CIMAP1B, CKS2, CLDN1, CLDN7, CLGN, CMPK2, CNN3, CNNM2, CNNM4, COL1A2, COQ8B, CPEB1, CPEB3, CPSF1, CRH, CRIP1, CRP, CRTAC1, CRY2, CRYAB, CSNK2A2, CSTF2T, CSTF3, CTSB, CXCL1, CXCL2, CXCL8, CYP2U1, DDC, DDR2, DEFB1, DENND1A, DHX9, DLK1, DNAJC12, DNAJC17, DONSON, DUOX1, DVL1, DYNC1I2, EIF3B, EML5, ENTPD3, ENTR1, EPHX1, ERGIC2, ESRRG, EVA1A, EXOSC3, FAM168B, FAM222A, FAM3B, FBXO32, FFAR1, FGA, FGG, FGL1, FHIP2A, FLRT3, FSTL3, FXYD6-FXYD2, GCLC, GHRL, GIN1, GIT1, GJD2, GLIPR2, GLUL, GNG11, GPM6B, GPR146, GREM1, GRK2, GSK3A, GSN, GTF2H2, GTF3C4, HADH, HEATR5A, HEMK2, HES1, HLA-F, HMGCR, HMGXB3, HOMEZ, HS3ST3B1, IAPP, ID3, IFIT3, IFITM3, IGFBP3, IL32, IL7, ING2, INS, IRF1, IRF2, ISL1, JAKMIP1, JMY, JPT2, JUN, KCMF1, KDM1B, KISS1, KLF11, KLF9, KLHL24, KRT7, KRTCAP3, LATS1, LCN2, LGALS1, LGALS3, LGI3, LIPG, LOXL1, LRP2BP, LRP3, LRRC10B, LSAMP, LY6E, LYZ, MAB21L4, MAFA, MAGOHB, MAP2K6, MAP3K3, MED13, MED18, MEF2D, METTL1, MGAT4C, MGP, MGST1, MIX23, MMP7, MPHOSPH6, MPRIP, MRC1, MRPS14, MST1, MT-ATP6, MT-CO3, MT-ND1, MT1H, MTERF3, MTRES1, MTUS1, MUC1, MX1, MYT1, NAGLU, NANP, NASP, NAT16, NCALD, NECTIN3, NEFM, NKAIN1, NKX6-1, NLGN1, NME6, NMI, NPTX2, NR1D1, NR1D2, NSMF, OAZ3, OLFM1, OLFM4, OPN3, ORC3, OSGIN2, OTUD1, OTUD3, PANK4, PAX6, PAXBP1, PCMTD2, PDGFRL, PDK4, PDZD4, PEG3, PER1, PER3, PEX14, PEX3, PFKFB3, PGM2L1, PHC2, PHGDH, PHLPP1, PIK3R1, PKD1, PKN1, PKP2, PLAAT1, PLCE1, PLD6, PLEKHM2, PLEKHM3, PLK2, PLSCR1, PNMA6A, PPIC, PPP1R14B, PPP2R3B, PROC, PSAT1, PSMB9, PTGER4, PTPN11, PUDP, PYGB, PYY, RAB11FIP2, RAB11FIP5, RAMP1, RB1CC1, RBM33, RBP4, RCN3, REG1B, REG3A, REV1, RFX6, RGS16, RGS2, RGS4, RHBDF2, RHOB, RIPPLY2, RNASEK, RND3, RNF146, RNF213, RNF5, RPP25L, RPS6KA1, RRAGD, RRP36, RRP7A, RSAD2, S100A11, SAMTOR, SAP30, SAP30L, SCAF8, SCN1B, SCN3A, SEC24A, SEL1L3, SERPING1, SETD1A, SGTB, SKA2, SLC25A28, SLC25A36, SLC30A1, SLC6A17, SLC6A6, SLIT1, SLPI, SMN2, SMUG1, SNAPIN, SOCS1, SOCS3, SOD2, SP140L, SPARC, SPDL1, SPP1, SPRED3, SRGAP1, SRSF7, STARD10, STRN, SYNE1, TAB2, TADA2B, TAP1, TAPBPL, TATDN2, TAX1BP3, TBC1D12, TBC1D15, TBC1D2B, TCEAL6, TCIM, TCN2, TCTN2, TENT4A, TENT4B, TFB1M, TFF3, TFPI2, TGFBRAP1, TIMM23B, TLK2, TMCC2, TMEM154, TMEM268, TMEM37, TP53INP1, TP53INP2, TRIB3, TSHZ2, TSPAN15, TSPAN33, TSPAN8, TUBB2B, TUBD1, TXNRD1, TYMP, UBC, UBE2M, UBN1, UCN, UQCC6, WDR89, WHAMM, WIPI2, XRCC4, YOD1, ZBTB24, ZC3HC1, ZFP36, ZHX2, ZNF287, ZNF571, ZNF699, ZNF787

Column: NIHMS1772547-supplement-Table_S13.xlsx-beta_major-gene
Genes (456): A1CF, ABHD11, ABHD17A, ABHD3, ACBD3, ACP2, ACP5, ADAMTSL2, ADAT2, ADM, ADNP2, AHSP, AKNAD1, ALB, ALDH1A1, ALKBH5, AMPD2, ANK3, ANO5, ANO6, ANXA4, AP2B1, APOE, AQP1, AQP3, ARL4C, ARSJ, ARX, ASB4, ATAD3A, ATP2B4, ATR, B2M, B3GALNT2, B4GALT2, BACE2, BCO2, BCR, BEND5, BIRC2, BIRC3, BOD1L1, BTN3A2, C11orf97, C12orf60, C19orf18, C1QBP, C1orf21, C3, CA11, CALCA, CAMK1, CAMK2G, CAMSAP3, CAPS, CASP4, CBR4, CBX8, CCDC163, CCL2, CCND3, CCNE1, CCSAP, CD276, CD40, CD74, CD81, CD9, CEBPG, CETN3, CFAP65, CGN, CHST8, CIMAP1B, CLDN3, CLDN4, CLDN7, CNFN, CNMD, CNN3, COL9A2, COMTD1, COQ5, CPNE8, CRIP1, CSGALNACT1, CSKMT, CTSB, CTSH, CTSS, CTTNBP2NL, CXCL2, CXCL8, CYP27A1, DAPK3, DDX10, DDX60, DERL3, DEUP1, DHCR24, DHFR, DHX9, DKK3, DLK1, DMRTA1, DNAJC17, DNAJC22, DPM3, DPY19L3, DRAM1, DSEL, DUOX1, DUSP6, DYNC1I2, DYNLT2B, ECRG4, EFL1, EFNA5, EIF3B, ELAVL4, ELF3, EML5, EMP2, ENAM, ENKD1, ENPP2, ERAP2, ESRRA, ESRRG, ETV1, ETV6, EYA3, FABP5, FAM3B, FARSA, FBRSL1, FBXL22, FBXO32, FBXO45, FCF1, FEN1, FFAR1, FGL1, FICD, FN3K, FOXA3, FOXJ2, FOXP2, FPGT, FRAT1, FXYD3, FXYD5, GHRL, GLI3, GLRX, GLUL, GM2A, GMNN, GOLGB1, GRAMD4, GREM1, GRK2, GSTA1, GSTA2, GTF2H2, H4C11, HCRT, HECW2, HELZ2, HERPUD1, HES1, HIGD1A, HLA-A, HLA-B, HLA-C, HLA-DPB1, HLA-DRA, HLA-DRB1, HLA-E, HLA-F, HNMT, HSPA5, HSPA6, HSPB6, HUS1B, ICAM1, ID2, IFI6, IFITM3, IGSF10, IL18BP, IL32, IRF1, IRF2, IRF3, ISL1, ITGA2, JAKMIP1, JMY, KATNIP, KCNJ6, KCTD12, KHDC1, KISS1R, KLHL35, KREMEN1, KRT17, KRT19, KRT7, LCN2, LDAF1, LDHA, LDLRAD4, LGALS2, LMCD1, LRRC10B, LTC4S, LY6E, LY6K, LYZ, MAB21L4, MAGI1, MBOAT4, MCU, MDK, MED18, MEN1, MESP1, METTL27, MICAL3, MICU1, MISFA, MITD1, MIX23, MLLT3, MMP14, MMP7, MPHOSPH6, MRC1, MRPS14, MS4A8, MSMB, MTCH1, MTUS1, MUC1, MUC13, MVD, MYC, MYH10, MYL11, MYO18A, MYOM2, MYSM1, NAT1, NBPF11, NCOA7, NCS1, NDUFA13, NDUFA3, NDUFB1, NIPAL1, NLRX1, NMI, NMT1, NOA1, NOMO3, NPEPL1, NPNT, NR0B1, NRBF2, NRP1, NSG1, NT5DC2, NTNG2, NUP43, OCLN, OLFM1, OLFM4, OPN3, OTUD1, OXCT2, PALLD, PAPPA2, PARP4, PAX6, PCK1, PCP4, PDGFRL, PDIA5, PDLIM3, PDLIM4, PDLIM7, PDZK1IP1, PEG10, PET100, PEX14, PFKFB3, PHF23, PIGS, PIM3, PITHD1, PLAAT4, PLAUR, PLCE1, PLCH2, PLEKHH1, PLEKHO1, PLK2, PLS3, PLSCR1, PMEPA1, PNMA6A, PPARGC1A, PPFIBP1, PPIL6, PPP2R2B, PRPH, PRRT1, PSKH1, PSMB8, PSMB9, PSME1, PUDP, PYY, R3HCC1, RBM33, RBMX, REG3A, RETREG1, RFX6, RGS14, RGS17, RGS4, RHOC, RMI1, RNF144A, RNF146, RNF213, RPP25, RPP25L, RPS29, RRAGA, RRP36, RSAD2, RTN4RL2, S100A11, SAMHD1, SCN2A, SCN3A, SDC4, SDHD, SEL1L3, SELENOW, SEMA4B, SERPING1, SERTM1, SH3BP5, SIAH1, SIRAL1, SLC11A1, SLC1A5, SLC25A28, SLC35B2, SLC38A2, SLC4A4, SMC4, SMCO4, SMIM32, SNAPIN, SNTG1, SNX9, SOCS1, SOCS3, SOD2, SPACA6, SPATS2L, SPDL1, SPIRE1, SPRED3, SQOR, SRBD1, SRD5A1, SREBF1, STAT1, STC2, STEEP1, SWSAP1, SYNC, SYNE1, TAMM41, TAP1, TAP2, TAPBP, TAPBPL, TBKBP1, TCEA3, TCEAL6, TCIM, TDRKH, TEAD4, TERF2IP, TESC, THBD, TIFA, TIMM17B, TINCR, TM2D1, TM4SF4, TMA16, TMED6, TMEM151A, TMEM154, TMEM176A, TMEM176B, TMEM231, TMEM236, TNFSF10, TNR, TOR3A, TOX3, TRIM9, TRMT13, TSPAN15, TSPAN4, TSPAN8, TSPO, TTC36, TTC39C, TTC9, TUBA4A, TUBB2A, TUBB2B, TXNRD1, TYMP, TYW2, UBALD2, UBE2L6, UBE2S, VAMP8, VSTM2L, WDR4, WFIKKN1, WHRN, WWC2, XKR4, YEATS2, ZBTB24, ZC3H4, ZFP36, ZFP36L1, ZNF2, ZNF382, ZNF462, ZNF573, ZNF805, ZSWIM6

Column: NIHMS1772547-supplement-Table_S13.xlsx-beta_minor-gene
Genes (739): AAMP, ABCA2, ABCA3, ABHD3, ACAP3, ACO2, ACP2, ACSL1, ADCYAP1, ADGRG1, ADGRV1, ADI1, ADM, ADO, ADPRS, ADRA2A, AIMP2, AK6, AKIRIN2, AKR7A2, AKT3, ALDH1A1, ALDOA, ALG3, AMPD2, ANKH, ANKRD37, ANP32B, ANXA2, ANXA4, APOH, APOO, AQP1, ARG2, ARHGEF10L, ARL4D, ARX, ASB9, ASCL2, ATF5, ATG13, ATP2A3, ATP5F1B, ATP5MF, ATP8A1, AVL9, AXIN1, B2M, B4GALT7, BACE2, BACH1, BAG3, BAZ2A, BCL7C, BHLHE41, BID, BIN3, BLVRA, BLZF1, BMI1, BMP5, BNIP3L, BRD3OS, BSG, C14orf132, C1QL1, C1orf122, C1orf52, C21orf91, C5orf15, CACNA1H, CACNB2, CADM1, CALCB, CALM2, CAMK2G, CAMK2N1, CAMK2N2, CAMTA2, CAPN13, CASP4, CBLN4, CC2D2A, CCDC6, CCDC92, CD164, CD44, CD47, CD74, CDADC1, CDC34, CDKN1C, CDKN2D, CDO1, CEBPG, CERCAM, CETN3, CFI, CIART, CIB1, CIPC, CIROZ, CKB, CLASP2, CLCN7, CLDN10, CLDN4, CLDN7, CLGN, CLINT1, CLU, CNN3, CNNM2, COQ6, COQ9, CPD, CPEB4, CPLX2, CREBRF, CRMP1, CRYBA2, CSNK1G2, CTDSP2, CTSA, CTU2, CUL4A, CXCL2, CXCL8, CYBA, CYP3A5, CYP51A1, CYRIB, CYSTM1, CYYR1, DCAF5, DCBLD1, DCTN4, DCUN1D4, DDX20, DEFB1, DEGS1, DENND5B, DERA, DFFA, DLK1, DMTN, DNAJB1, DNAJB11, DNAJB2, DNAJC12, DNAJC15, DNER, DPP4, DSG2, DSTYK, DUSP26, DUSP28, DYNC1I1, ECH1, EEF1A2, EEIG1, EFR3A, EGR3, EIF2S1, EIF5A, ELF3, ELMO1, EMC7, EMP2, ENDOD1, ENTPD3, EPB41L3, EPB41L4B, ERAL1, ERCC6, ERO1B, ETFA, EXOSC8, F10, FABP5, FAM117A, FAM217B, FAM229B, FAM3B, FAP, FBRSL1, FBXL15, FBXL16, FBXO32, FBXO33, FBXW5, FCGRT, FEV, FFAR4, FKBP7, FLRT3, FOXN2, FOXO1, FOXP4, FRMD4B, FUCA2, FXR2, FXYD3, FXYD5, FXYD6-FXYD2, GAD2, GALNT8, GATAD1, GATM, GBA2, GC, GCG, GID8, GJD2, GLA, GLB1, GLI4, GLRX, GLUL, GMNN, GNA11, GNA13, GNAI1, GNAO1, GOT1, GPC6, GPM6A, GPN3, GPRASP2, GPX3, GRAMD4, GRIA3, GSDMD, GSK3B, GSN, GSTA1, GSTP1, GTF2H2, GTF2H2C, GTF3A, H2AC25, H2AX, H3-3B, HADH, HAGHL, HDAC9, HELZ, HES1, HHATL, HIGD1A, HLA-A, HLA-B, HLA-C, HLA-E, HLA-F, HMBOX1, HMGB3, HNRNPA1L3, HNRNPA2B1, HPCA, HSBP1L1, HSD17B10, HSF1, HSPA1A, HSPA6, HSPB6, ICAM1, IDH2, IFI6, IFITM3, IFT122, IFT52, IGFBP2, IL20RA, IL32, ILKAP, IMMT, IMPA1, IMPDH1, INHBA, INPP5F, INSR, IREB2, IRX2, ISCA2, ISG15, ITGB1, ITGB8, ITPR3, JAKMIP1, JARID2, JMY, JPT1, JPT2, KAT2B, KCNH2, KCNK12, KCNQ2, KCTD12, KDM2A, KDM6A, KIF13B, KIF1B, KIF3C, KIFC3, KLF9, KLHDC2, KRABD5, KRT18, KRT19, KRT8, KRTCAP2, KRTCAP3, LACTB, LAP3, LARS1, LBH, LDAF1, LDHA, LENG8, LETMD1, LGALS3BP, LIMA1, LMAN2, LMCD1, LOXL4, LRR1, LRRC10B, LRRC75A, LSAMP, LY6E, LYRM9, MAD2L1BP, MAFA, MAGOH, MAN1A2, MAN2C1, MAP1LC3A, MAP3K3, MAP7, MAPKAPK5, MARCKSL1, MBNL1, MCC, MCRIP2, MCUR1, MDK, ME3, MEF2D, MESP1, METTL9, MFAP1, MFHAS1, MGAT4A, MGST1, MIB2, MICAL3, MICOS10, MISP3, MITD1, MIX23, MMD, MMGT1, MMP7, MNAT1, MPHOSPH6, MRAP2, MRC1, MRPL13, MRPL24, MRPL27, MRPL28, MRPS25, MRRF, MT-CO2, MT-CO3, MT-ND1, MT-ND4, MTUS1, MUC13, MVD, MVP, MYCBP2, MYH10, MYL12A, MYL12B, MYL6, MYL9, MYO10, MYT1, MZF1, NAA30, NAGA, NAMPT, NAPB, NAT16, NBL1, NDN, NDRG4, NDUFA1, NDUFA3, NDUFA9, NDUFAF1, NDUFAF4, NECTIN3, NEGR1, NELFB, NFKBIA, NFX1, NIF3L1, NKX6-1, NME1, NMRK1, NOL11, NOP16, NPTX2, NR0B1, NR1D1, NRCAM, NSG1, NSMAF, NUAK1, NUBP1, NUMA1, OCLN, OGDHL, OLFM1, OLFM2, OSBPL8, OSTM1, P2RX4, P4HA2, PAFAH1B2, PAK1IP1, PARD6A, PARP1, PARVB, PAX6, PBX2, PCCB, PCDH7, PCED1A, PDE12, PDK4, PDLIM3, PDS5A, PDX1, PEG3, PET100, PFDN6, PFKFB2, PGK1, PHC2, PHF1, PHYHIPL, PIAS2, PICK1, PIGK, PIK3IP1, PIM1, PIPOX, PJA2, PKIB, PKN1, PKP2, PLCB4, PLCE1, PLCH2, PLK2, PLP2, PLSCR1, PMAIP1, PMF1, PNMA2, PNO1, POLR1C, POP4, PPIA, PPIB, PPIH, PPP1CA, PPP1R14B, PPP2R2B, PPP2R5B, PPT1, PRDX2, PREB, PRKACB, PRUNE2, PSENEN, PSMB10, PSMB3, PSMB8, PSMB9, PSMC4, PSME1, PSME2, PTAR1, PUM3, PXK, QKI, QSOX1, RAB26, RAB28, RAB39B, RAB3GAP2, RAB8A, RALB, RALBP1, RALGAPA1, RAPH1, RASD1, RASGRF1, RCBTB1, REG1A, REG1B, REG3A, REG3G, RETREG1, RGMB, RGS14, RGS16, RGS4, RICTOR, RIPOR1, RMC1, RNASEK, RNF157, RNF213, RNF34, RNF38, RNF41, RORB, RORC, RPS4X, RRAGD, RRP15, RRP7A, RSAD2, RSRC1, RUVBL1, RXRG, S100A10, S100A11, SALL2, SAMD11, SAMD3, SAT1, SAYSD1, SCAF8, SCD5, SCGB2A1, SCN1B, SCP2, SDHAF1, SDHAF4, SDHD, SELENOW, SEPTIN1, SEPTIN3, SEPTIN6, SERP2, SERPINA5, SERPING1, SERPINI1, SESN3, SETBP1, SETD1A, SETD9, SF3B3, SGSM1, SH3RF1, SHISAL2B, SIPA1L2, SIX3, SLC12A9, SLC23A2, SLC25A36, SLC35B2, SLC39A1, SLC4A4, SLC6A17, SLC7A5, SLC8A1, SLC9A3, SMAD4, SMYD3, SNCB, SNRNP40, SNRPG, SNTG1, SNX13, SOCS5, SOD2, SORL1, SORT1, SOX12, SOX4, SPAG6, SPATS2, SPC25, SPINK1, SPIRE1, SPP1, SPTSSB, SRD5A1, SRSF8, SSX2IP, ST3GAL1, ST8SIA3, STARD10, STIP1, STK3, STK35, STX1A, SUGP2, SUSD4, SYDE2, SYT13, SYT16, SYT7, TAB2, TAC1, TACSTD2, TANGO2, TAPBP, TAPBPL, TBC1D1, TBC1D22A, TBC1D4, TBCE, TENM3, TERF2, TES, TET2, TEX261, TFE3, TFF3, TGFBR3, TGFBR3L, THRA, TICAM1, TIMM17B, TIMP1, TIMP2, TLE4, TM4SF1, TM4SF4, TMA16, TMEM132A, TMEM150C, TMEM163, TMEM176A, TMEM176B, TMEM179, TMEM179B, TMEM198, TMEM236, TMEM37, TMEM45B, TMEM63C, TMEM9, TMSB4X, TNFRSF12A, TNIK, TNIP2, TOR3A, TP53INP2, TPGS2, TPI1, TPRG1L, TPT1, TRAPPC1, TRAPPC2B, TRNT1, TRPM3, TRRAP, TSC2, TSHZ2, TSPAN13, TSPAN15, TSPAN4, TSPAN6, TSPAN8, TSPO, TTL, TTLL7, TTR, TULP4, TUSC1, TUSC2, UBA5, UBA6, UBE2E3, UBE2F, UBE2H, UBE2N, UBE2Q1, UBE2V2, UBN1, UBN2, UBR2, UBXN7, UCHL1, UCN3, UHMK1, UNC119, UQCRC2, UTP11, VAMP8, VAT1, VBP1, VCL, VEGFB, VIM, VSTM2L, VWA1, WASF3, WASL, WDR77, WFS1, XPO6, XPR1, YBEY, YBX3, YPEL2, ZBTB44, ZC3H6, ZFP36, ZFP36L1, ZKSCAN8, ZNF280D, ZNF32, ZNF358, ZNF385D, ZNF598, ZNF626, ZNF814, ZNG1B

Column: NIHMS1772547-supplement-Table_S13.xlsx-delta-gene
Genes (266): ACP2, ADNP, AKAP8L, AKIRIN2, AKR7A2, AKT1, ALG3, ANGEL2, ANXA2, ANXA4, AQP3, ARHGEF35, ARRDC3, ARRDC4, ASB1, ASCL1, ASCL2, ATG3, B2M, BAG3, BCL7B, BSPRY, C11orf96, C2CD4A, CALD1, CAMSAP3, CASP4, CCND3, CD44, CDK2AP2, CDK5RAP3, CDKN2A, CEBPD, CES2, CFAP144, CFAP276, CGRRF1, CHM, CHRAC1, CNBD2, CNN3, COQ8B, CREM, CRY2, CSNK1G2, CSNK2A2, CTBS, CTSB, CUTC, CXCL8, DBP, DDX42, DEFB1, DHCR24, DHX32, DHX57, DLK1, DNAJB2, DNAJC1, DPM3, DUS1L, DYNC1I2, ECEL1, EGFL7, EMC8, ENTPD3, EPAS1, ERF, ERGIC2, ERLN, FABP5, FAM47E, FBXL15, FBXO32, FCF1, FXYD3, G0S2, GABRG2, GAP43, GAST, GEM, GGA2, GHRH, GLRX, GNA11, GPRASP2, GRK2, GTF2H2, GTF3C4, HAP1, HDAC5, HDHD3, HES1, HLA-B, HLA-C, HLF, HMGB3, HOOK3, HSD17B8, HSF1, IER3, IFI6, IFITM3, IL32, ILRUN, INS, IRF1, ISL1, JARID2, JPT2, KAT8, KCTD18, KLC2, KLHDC2, KLHL24, KRT8, LDHA, LSM6, LY6E, MAPKAPK5, MATCAP2, MCUB, MCUR1, MDK, MKRN1, MMD, MMP7, MNAT1, MS4A8, MT1E, MTCH1, MTUS1, MVD, MYLIP, NAMPT, NDUFA3, NEFM, NFE2L2, NFKBIZ, NOA1, NOL8, NPW, NR2F6, NSMCE2, NTRK2, OBSL1, OSBPL8, OTUD1, PAPPA2, PCIF1, PCMTD2, PCP4, PCSK1, PELI3, PER1, PER3, PET100, PGLS, PIM3, PKN1, PLEKHA3, PLK2, POMGNT1, PPIL6, PPM1G, PRELID1, PRG4, PRPSAP2, PSMB9, PSMD3, PSME1, QSOX1, RAB4A, RAI2, RB1CC1, RBM33, RBM38, REG3A, REPIN1, REV3L, RFK, RGS16, RGS4, RLIG1, RNASEK, RNF213, RNF220, RRAGD, RSAD2, RWDD4, S100A11, SAP30L, SDC4, SDHAF1, SDHD, SELENOW, SEPHS1, SERP2, SERTAD1, SESTD1, SETD6, SGSM1, SH3GL1, SH3GL2, SHARPIN, SLC25A16, SLC50A1, SMC1A, SNAPIN, SOD2, SOX4, SPIRE1, SPON2, STARD10, STK4, SYN1, SYNE2, SYNJ2, SYT1, TACO1, TAPBP, TAPBPL, TEF, TFPI, TFPI2, TK2, TLE4, TLK1, TMA16, TMED6, TMEM37, TMEM68, TMSB10, TMSB4X, TSPAN31, TSPAN33, TTBK2, TTC39C, TUBG1, UBAC1, UBE2J2, UBE2S, UBTF, USF3, USH1C, USP2, UTP11, VGLL4, VPS4A, WDR37, WFDC2, WHAMM, YBX3, YPEL3, ZBED3, ZFP36, ZFP36L1, ZNF32, ZNF451, ZNF467, ZNF511, ZNF524, ZNF687, ZNF853, ZRANB1, ZSCAN2

Column: NIHMS1772547-supplement-Table_S13.xlsx-duct_acinar_related-gene
Genes (363): AARS1, ABCA2, ABHD17A, ACHE, ACSM3, ADAMTS9, AEN, AGO4, AKR1B10, AKR1C2, ALDH1A3, ALDH1L1, ALDH6A1, ANKRD1, AP4M1, APCDD1, APOBEC3B, APOL2, ARC, ARF4, ARHGAP35, ARL4C, ARMCX2, ASF1A, ASPH, ATF3, ATF4, ATP6V1C1, AZIN1, BAALC, BACC1, BACE1, BEND7, BEST1, BET1, BIK, BIRC3, BTBD6, BTG2, C1orf53, C6orf132, CA2, CAMK2N2, CAP2, CBR1, CCDC120, CCDC85B, CCDC92, CCL20, CCL7, CDK18, CDK2AP2, CDKL3, CEL, CELA2A, CELA2B, CEP41, CETN3, CFAP20, CFB, CHAC1, CHDH, CHKB, CHM, CKS2, CLDN6, CLK1, CLK4, COL9A2, CPA1, CPM, CPNE1, CRIP1, CRIP2, CSF1, CSNK1G2, CSNK2A2, CSTF3, CTDSPL, CTNS, CUL9, CXCL1, CXCL3, CXCL6, CXCL8, CYP1A1, CYP1B1, DCAF8, DIS3L, DNAJC12, DNASE1, DUOX1, DUSP10, DYNC1I2, EEF1A2, EGR3, EIF2AK3, EIF2AK4, EIF4A2, EIF4A3, ENDOG, EVA1B, FAM114A1, FAM117B, FASTKD1, FBXO17, FBXO8, FBXO9, FCF1, FCHO2, FGFBP1, FGL1, FLCN, FLNA, FLNC, FOXA3, FSTL3, GABARAP, GADD45B, GEMIN8, GLRX, GNAZ, GNPDA1, GORAB, GPR137, GPR176, GRHL2, GSG1, GSTA2, GTF2H2, H2AC6, H2AC8, HDAC9, HERC4, HGD, HKDC1, HMGCL, HMOX1, HNRNPH1, HNRNPH3, HSPB8, HSPBAP1, ICAM1, IFI6, IFRD1, IGFBP4, IL10RB, IL1R2, IL27RA, IL32, INHBA, INS, IRAK2, ISG20, IVNS1ABP, JCAD, KANSL2, KHDC4, KIF1A, KLF10, KLF9, KRCC1, LIN52, LMCD1, LRFN4, LRIF1, LRIG1, LRP8, LRRC73, LRRIQ1, MAML3, MAPK9, MAT2A, MCM7, MDK, MED31, METRN, METTL15, MFAP1, MGAT4B, MGP, MIS12, MKKS, MMD, MRC1, MRPL48, MRPS24, MSH2, MT-ATP6, MT-ATP8, MT-CO2, MT-CO3, MT-CYB, MT-ND1, MT-ND5, MT1H, MTHFD1, MTO1, MUC12, MUC3A, MXD4, MYADM, NAA15, NAGK, NAV2, NBEAL2, NCF2, NDRG4, NDUFAF1, NDUFAF8, NEK1, NFKB2, NFYB, NME4, NME7, NOC3L, NOL12, NOP58, NOTCH3, NPDC1, NPR1, NPY, NR1D1, NR2F6, NUAK2, NUP35, OAS3, ODF2, OMA1, ONECUT1, OSBP2, PBX1, PCF11, PCK2, PCMTD2, PGP, PHKG1, PI3, PIGZ, PKN1, PLA2G4C, PLCD3, PLEKHH3, PMAIP1, PNLIP, PODXL2, POLG2, PPIL3, PPP1R14B, PPP1R15A, PSAT1, PSMB10, PSMC3IP, PSMC6, PSORS1C1, PTGES, QNG1, RAC3, RAP1GAP, RASA4, RAVER2, RBBP5, RFX1, RHBDF2, RIC8B, RNASEK, RND1, RNF146, RNF2, RNF34, RPF2, RPP21, RRP36, RSRC2, RWDD3, SEC22A, SEMA5A, SERPINA3, SGF29, SH3BGR, SHQ1, SLC12A2, SLC1A1, SLC1A5, SLC25A25, SLC2A4RG, SLC2A6, SLC35B3, SLC43A3, SLC4A7, SLC7A5, SLCO4A1, SLX4IP, SMC4, SMG9, SMN1, SMN2, SNAPC1, SNX30, SOD2, SRSF6, SS18L1, STC2, STEAP4, STK11, STMN1, SULT2B1, SYCN, SYNC, SYNJ1, TAP1, TBCCD1, TCF7, TCP11L2, TCTN2, TECPR2, TGFB1, THAP1, THSD7A, TIGAR, TIMM44, TIMP3, TMEM131L, TMEM160, TMPRSS11E, TNFAIP3, TP53, TPPP3, TPRN, TRA2A, TRAF1, TRAPPC5, TRIM29, TRMT13, TST, TTC33, TVP23B, TXNIP, UBD, UGDH, UGT2B15, UPK1B, USH1C, VPS37D, VSIR, WNK2, WNT4, ZC3H4, ZC3HC1, ZER1, ZFP36, ZHX3, ZNF107, ZNF140, ZNF208, ZNF331, ZNF473, ZNF511, ZNF628, ZNF667, ZNF714, ZNF853, ZSCAN1

Column: NIHMS1772547-supplement-Table_S13.xlsx-duct_major-gene
Genes (210): AARS1, ACOT13, ACSM3, ACTN1, ACTR3, ADAMTS1, ADNP2, AKAP7, AKR1B10, ANPEP, ARAP2, ARHGAP21, ARRDC1, ASPH, ATF3, ATP6V1C1, BBC3, BEND7, BLTP3B, BOD1L1, BTBD6, C6orf132, CA4, CAPN7, CCDC71L, CCDC85B, CCL20, CCL28, CCN2, CD81, CEBPB, CELA3B, CENPC, CETN3, CFTR, CHI3L1, CKB, CLDN2, CLK1, CNBD2, COBL, CPM, CPNE1, CRP, CRTC3, CRY2, CSF1, CSNK2A2, CUZD1, CXCL6, CXorf38, CYP1A1, CYP1B1, DAAM1, DCAF16, DHX57, DMTN, DMXL1, DYNC1I2, EIF2AK4, EIF2S3, ENC1, EVA1B, FAM199X, FARSA, FDX2, FGFBP1, FLRT2, FLRT3, FSTL3, GADD45B, GATM, GCLC, GIT1, GNAS, GNPDA1, GOLGB1, GRAMD1A, GTF2H2, HES1, HMGCL, HNRNPA1L3, HSD17B2, HSPA8, ICAM1, ICE1, ID2, IFI6, IFT54, IL32, INS, IVNS1ABP, KCMF1, KIF12, KLF9, KMT5A, LGALS2, LGALS9, LIF, LMCD1, LMO2, LMTK2, LRP3, LYRM9, MALL, MAP3K2, MAP3K8, MAT2A, MATCAP2, MBD2, METRN, MFAP1, MID1IP1, MPRIP, MT-ATP6, MT-ATP8, MT-CO3, MT-ND1, MT-ND5, MXD4, MYADM, MYC, N4BP2L1, NIPAL1, NKX6-1, NME7, NMT1, NR1D2, NR5A2, NUAK2, OSGIN1, OSGIN2, PDGFD, PDLIM2, PDZK1IP1, PELI2, PER3, PES1, PEX39, PHC2, PHF1, PIK3IP1, PLS3, PLSCR1, PNLIPRP1, POM121, POM121C, PRKAR2B, PROX1, PRSS1, PRSS2, PSMB10, RAB11FIP5, RAB12, RB1CC1, RBP4, REG1A, REG1B, REG3A, REG3G, RESF1, RGS9, RORA, RPE, RPUSD2, RRP36, S100A2, SAP30L, SCAF8, SDAD1, SERPINA1, SERPINH1, SETD7, SH3GLB2, SLC12A2, SLC1A5, SLC2A4RG, SLC34A2, SLC43A3, SLC6A6, SLK, SMIM22, SOD2, SPINK1, SSBP4, TAMALIN, TGFB2, TGFBRAP1, TMA16, TNFAIP2, TNFAIP3, TNFRSF11B, TPPP3, TPRN, TTC39C, TVP23B, TXNIP, TXNRD1, UBD, UBE2M, UGT2B15, UPK1B, USE1, VPS41, WASL, WDFY1, WNT4, ZNF254, ZNF433, ZNF787
